Source: Rummagene, which extracts columns of genes from supplementary tables. Genes are given as human symbols even where the study used another organism, and not in the table's order.

Genes (10): NR3C1, NOS3, ESR1, HSD11B2, PTGS2, DPP4, PPARA, NOS2, HSD11B1, NR3C2
Column: ECAM2020-1027271.nxml--Gene
Caption: There were 10 candidate targets with the number of active ingredients exceeding 14 (**Table 3**)  The information of the top 10 key targets with the active ingredient number exceeding 14PTGS2ESR1NOS2NR3C1HSD11B1PPARAHSD11B2NR3C2DPP4NOS3

Paper: PMC6984745
